Paper: PMC11134877 (part 3 of 3)
Source: Rummagene, which extracts columns of genes from supplementary tables. Genes are given as human symbols even where the study used another organism, and not in the table's order.

Column: mmc2.xls-list9-Gene_Symbol
Genes (314): ABAT, ABCC3, ACKR1, ADAM32, ADAM8, ADAMDEC1, ADAMTSL4, ADGRA3, ADGRL4, ADH1B, AFG1L, AFM, AGMO, AKAP5, ALB, AMHR2, ANXA2R, APBB1IP, APLP1, AQP1, ARAP2, ARHGDIB, ARL4C, ASPA, ATP2A3, ATP5F1A, BCL6, BMP4, C1S, C1orf116, C1orf74, C21orf91, CAMKMT, CCDC163, CCL21, CCN4, CCNB1, CCNB2, CCR7, CD163L1, CD180, CD209, CD247, CD37, CD38, CD3D, CD3E, CD3G, CD48, CD53, CD55, CD69, CD7, CD72, CD74, CD79B, CD96, CDHR1, CEL, CES3, CHI3L2, CLDN6, CLIC2, CLIC5, CLTB, COL5A2, COL6A5, COL9A1, CORO1A, CPE, CR1, CR1L, CR2, CRABP2, CTSK, CTSS, CXCR4, CYP39A1, CYP4F12, CYP4F3, DBN1, DEFA5, DGCR8, DIPK1B, DLX1, DMPK, DNASE1L3, DOK2, DUSP1, EFCAB11, EGF, ELF1, EPB41L4A, EPSTI1, ERP27, EVI2A, F2R, FASN, FBXO17, FCMR, FLNA, FLNC, FMNL1, FNDC1, FOS, FOSB, FOXM1, FPR3, FREM2, FYB1, GAL3ST1, GDPD2, GGH, GIMAP1-GIMAP5, GIMAP7, GINS1, GJB3, GMFG, GPNMB, GPR183, GPR65, GSTA2, GTSE1, GZMA, GZMK, H3C10, H3C2, HBA1, HBB, HCLS1, HJURP, HLA-B, HLA-DMA, HLA-DMB, HLA-DOA, HLA-DPA1, HLA-DPB1, HLA-DQA1, HLA-DQA2, HLA-DRA, HLA-DRB1, HLA-F, HOMER1, HSPA1A, HSPA1B, ICOS, IDO1, IGFBP5, IGLL5, IKZF1, IL10RA, IL16, IL2RB, IL32, IL7R, IQCJ, ISG20, JCHAIN, KIF15, KIF18B, KIF20A, KIF22, KIF26B, KLRB1, LCP1, LDAH, LEF1, LGALS9, LGALS9C, LIMS2, LOX, LRP2, LRRC37A2, LRRC4C, LST1, LUM, LYZ, MAB21L2, MACROD1, MARCHF3, MEIOC, MMP9, MS4A7, MS4A8, MSC, MT1A, MT1E, MT1F, MT1H, MT2A, MYC, MYH10, MYH11, NAIP, NAP1L2, NCF1, NEFM, NGEF, NKG7, NOL4, NOS1, NRXN3, NSG1, NTRK3, NUP205, OLFM4, OR4F16, OR4F29, P2RX1, PARVG, PCP4, PCSK5, PDE1A, PDE1C, PDE4B, PDE6G, PGK2, PI15, PIK3C2G, PIK3CD, PIK3R5, PIM2, PLAAT4, PLCB4, PLPPR5, PNCK, POLD1, PPARGC1A, PRDM16, PROX1, PRPH, PRRG4, PRRX1, PSMB9, PTGER4, PTPRC, PTPRN2, PYHIN1, RAC2, RALYL, RAP1GAP, RARRES1, RASSF5, REG1A, RGS1, RGS13, RGS5, RGS9, RIIAD1, RIPOR2, RNPEPL1, RPS6KA1, RTKN2, SAMSN1, SCD, SCTR, SEC61A1, SEPHS1, SEZ6L2, SFRP2, SIGLEC11, SIN3B, SKAP1, SKAP2, SLAMF7, SLAMF8, SLC14A2, SLC16A10, SLC16A7, SLC22A3, SLC25A10, SLC2A5, SLC39A8, SLC43A2, SLFN5, SLPI, SP140, SPON1, SPRY3, SRGN, SRPX, STAB2, SYN2, SYNPO2, TACR2, TAGAP, TAP1, TASL, TBC1D10C, TESPA1, THEMIS, TIMELESS, TMC5, TMEM25, TMEM71, TMSB15B, TPX2, TRIB2, TRPM6, TSC22D3, TSHZ3, TUBA4A, TUBB6, TXK, UBD, UGT2A3, VAV3, VTN, WDR13, ZBTB16, ZC3H12D, ZC3HAV1L, ZFHX4, ZNF287

Column: mmc2.xls-list10-Gene_Symbol
Genes (177): ABCA8, ABCC3, ADAMTS17, ADAMTSL3, ADAMTSL4, AFM, AMHR2, ANXA1, ATP1A2, ATP2A3, ATP2C2, ATP5F1A, ATP6V1G2, BAG2, BAIAP2L2, BEND7, BGN, BMP4, C1S, C1orf116, C6, CALB2, CALD1, CAMKV, CAPN9, CD3E, CD55, CDHR1, CEACAM6, CES1, CFAP54, CFL2, CHP2, CLC, CMTM5, CNTN1, CNTN3, COL1A1, COL2A1, CPE, CPT2, CPVL, CRYAB, CSMD3, DCHS2, DCLK1, DGAT2, DLG4, EDN3, ELAVL3, EPHX2, ERN2, ERVFRD-1, FGF7, FHL2, FXYD1, GABBR2, GALM, GGH, GINS1, GLIPR1, GNAO1, GP2, GSTM1, HABP2, HBA1, HBA2, HEPACAM2, HMGA1, HOXA10, IGFBP5, IGSF9, ITLN1, IYD, KCNA1, KCNH5, KCNIP1, KEL, KIF13A, LBH, LGALS9, LGALS9C, LGI1, LGI4, LPIN1, LPIN3, LRP2, LUM, MACC1, MACROD1, MARCHF3, MCAM, MICAL1, MMP9, MOGAT3, MRO, MTARC1, MTTP, MUC3A, MYL5, NRK, NTRK3, NXPE2, OLFM3, P2RX1, PCDH10, PCSK5, PDE1C, PDE7B, PDZD7, PEG3, PEPD, PIK3C2G, PITX1, PITX2, PLP1, PLPPR3, POSTN, PPM1N, PPP1R3C, PPP2R2B, PRDM16, PRDM6, PROM1, PRRG4, PTGDR, RAB3D, REP15, RGS2, RNASE3, RNF186, RPS6KA1, RTN1, S100B, SATB1, SCTR, SERPINE2, SERPINF1, SI, SLC16A10, SLC27A6, SLC2A5, SLC39A14, SLC7A14, SMOC1, SMOC2, SORBS1, SPACA3, SPOCK3, SPRY3, SRPRB, SRPX, SRSF2, SSPN, SSUH2, SUSD2, SYT1, SYTL2, TAP1, TFF1, TIGAR, TMEM130, TMEM25, TMEM86B, TMOD1, TPD52L1, TRIM16, TSPAN1, TSPO, TTN, TUBA4A, TUBAL3, VIP, VSIG2, VSTM2A, XPNPEP2, ZDHHC11B

Column: mmc2.xls-list11-Gene_Symbol
Genes (110): ABCC9, ABCG1, ADAMTSL1, AGTRAP, AMHR2, ANKRD40CL, BIRC6, BLID, C17orf78, C3, C6, C6orf52, CA7, CAP2, CBX2, CCDC32, CD44, CD79A, CFAP210, CHPT1, CLRN1, CNKSR1, CNTNAP3, COMT, CPA2, CSF2RA, CYP2C8, CYP2W1, DCHS2, DCLK1, DDT, DKK3, DOCK10, DPP10, ECHDC3, EHD3, FAIM, FBXO27, FGB, GCG, GEMIN6, GLB1L, GNG4, GPX3, HABP2, HIC2, HINT1, HLA-DRB1, HNF4A, HPS4, HSBP1L1, IGF2BP1, IGSF9B, IL18, IL40, LGALS2, MDP1, MEIS2, MICOS13, MRPL34, MRPS34, MTHFS, MUSK, MYOM3, NEGR1, NFRKB, NME3, NTHL1, NUP210, OR2A4, P2RY6, PAFAH1B3, PATZ1, PDE1C, PDE7B, PEBP1, PHACTR3, POP5, PPP2R2B, PRDX2, PRODH, PRRX1, PWWP3B, RHBG, RHOBTB2, RNASET2, S100A9, S100G, SCN3B, SCPEP1, SFT2D1, SLC22A3, SMUG1, SNX8, SORBS1, SPTLC3, SREBF2, ST20-MTHFS, STXBP6, TF, TFF1, TINAGL1, TMIGD1, TNFSF13B, TPD52L1, TPST1, WAPL, ZBTB4, ZNF200, ZNF415

Column: mmc2.xls-list12-Gene_Symbol
Genes (417): ABCA1, ABCA8, ABCG1, ACSL5, ADAM12, ADAMTSL1, AFP, AGR3, AGTR2, AKR1B10, AKR1B15, AKR1E2, ALB, ALPI, AMACR, AMHR2, ANAPC10, ANGPTL1, ANXA10, ANXA13, AP1S3, APOA2, APOBEC1, APOC1, AQP10, ARHGAP17, ARHGEF6, ARK2N, ASPN, ATOH1, ATP1B2, ATPSCKMT, AVPI1, B3GALT5, B3GNT7, BBS4, BCLAF1, BHLHE41, BIRC3, BIRC6, BLOC1S3, BLOC1S6, BTG2, C17orf78, C6, C6orf52, C8G, CA6, CA7, CABCOCO1, CAMK1D, CAMKV, CAP2, CAPG, CAPN6, CAPN8, CARMIL1, CCDC144A, CCDC146, CCDC7, CCR4, CD55, CEACAM5, CFAP210, CIB2, CKMT1A, CLDN5, CLDN9, CLEC2B, CLEC4E, CLPP, CLPTM1, CLRN1, CMPK1, CNN2, COG3, COL1A2, COL6A5, CPA2, CPA3, CSGALNACT2, CYB5D2, CYB5R4, CYBRD1, CYP1A1, CYP4F12, CYSLTR2, CYSRT1, DACH1, DCLK1, DCP1B, DDX11, DDX20, DEFA5, DEFA6, DENND10, DES, DMTF1, DNMBP, DNMT3A, DOCK10, DOCK11, DOCK5, DUSP19, ECHDC3, EDN3, EFHC1, EFNA1, EGR1, ELP2, ENPP5, EPHA4, ERO1B, ERP27, ESPN, F7, FABP4, FAM13B, FCGR2A, FCGRT, FDX2, FER, FERRY3, FGA, FGB, FGFR3, FGG, FGL2, FMO1, FNDC1, FOSB, FOXA1, FPR3, FSCN1, FSD1L, FTCD, G0S2, GAB3, GADD45A, GALM, GCG, GCNT3, GNG4, GNLY, GOLGA8B, GPM6B, GPR34, GPRC5B, GTF2F2, GTF2H2, GUK1, GZMA, H2BC3, H3C10, HABP2, HCLS1, HDX, HEPACAM2, HIC2, HLA-B, HLA-DQB1, HLA-DRB5, HLA-F, HMGN5, HSP90B1, IGF2BP1, IL18, IL18RAP, IL1B, IL40, IL6ST, IL7R, INAVA, ISG20, ITGA2, ITGA6, ITGB3BP, ITLN1, ITPA, ITPRID2, ITSN1, JAK2, JUNB, KAZN, KCNMB1, KCNN4, KCTD15, KDM5C, KIDINS220, KIF26B, KLRB1, KPNA3, KRT20, KRT27, KTN1, L1CAM, L3MBTL4, LARP7, LCE1B, LCN10, LEF1, LHFPL6, LIMCH1, LRRC4C, LTB, LTBP4, MASP1, MEPCE, METRNL, MIPEP, MIX23, MLN, MMP1, MMRN1, MRPL22, MRPL28, MRPL34, MRPS34, MSANTD2, MTFR1, MTHFS, MXD1, MYLK, MYO1F, NABP1, NAXE, NBEAL1, NCR3LG1, NDST3, NDUFC1, NEFM, NELL1, NEXN, NME3, NOA1, NPRL3, NRP1, NRXN1, NT5DC2, NTHL1, NTPCR, NTS, NUDT13, OCIAD1, OLFM4, OLFML2A, OSTM1, OVOL1, P2RY6, P4HA2, PAFAH1B3, PALMD, PCP4, PCSK2, PCYT2, PDE4DIP, PDE5A, PDE7B, PDZK1IP1, PEBP1, PER3, PEX6, PFKP, PGAP2, PGAP4, PGRMC1, PI15, PIAS2, PIP5K1B, PIPOX, PITPNC1, PKIB, PKLR, PLA1A, PLD4, PLEKHH2, PLIN2, PLPP3, PLPPR4, PNCK, PNMA3, POLK, POLR1H, POLR2I, POMGNT1, POSTN, PPARGC1A, PPP1R12B, PPP1R3B, PRODH, PRRX1, PRXL2B, PTCH2, PTK2, PTPRH, PWWP3B, PYGO2, RAB27B, RAB28, RAB34, RAI1, RARRES1, RASA3, RASGRF2, RBM26, REEP1, REG1A, RFTN2, RHOBTB2, RIPOR1, RND1, RNF122, RNF157, ROR2, RORC, RPGR, RPL36A, RPRD1A, RPS26, RPS3A, RPS6KA1, RRAGD, RTP4, S100A14, S100G, SAMD9L, SCD, SCIN, SCML1, SCN7A, SCT, SERTAD3, SFRP2, SGIP1, SHISA3, SLC16A13, SLC20A1, SLC25A10, SLC2A14, SLC35F2, SLC38A5, SLC6A20, SLC7A4, SLC7A7, SLITRK1, SMDT1, SMG8, SNCAIP, SNRNP48, SNX5, SOAT2, SP100, SP110, SPATA2, SPATC1L, SPEN, SPINK4, SPOCK3, SPTLC3, SREBF2, SRGN, SSBP4, ST6GALNAC3, STC1, STXBP5, TCN1, TFEB, TFF1, TGFBR1, THBS1, THRAP3, TIMM13, TINAGL1, TLR10, TM4SF4, TMEM207, TMEM267, TMEM47, TMEM8B, TMOD1, TMSB15A, TNFRSF12A, TNFSF10, TNFSF12, TNFSF13B, TPTE, TRAPPC6B, TRMT5, TSPAN9, TTLL7, TTN, TTR, UAP1L1, UBR3, UGT2B17, UPK3A, USP16, VPS13A, VPS51, VPS72, WDSUB1, WEE2, WNK1, WWP1, YIF1A, YTHDC2, ZCCHC4, ZDHHC12, ZEB1, ZFP36, ZKSCAN7, ZNF224, ZNF428, ZNF573, ZNF622, ZNF708, ZNF865

Column: mmc2.xls-list13-Gene_Symbol
Genes (540): ABAT, ABCC3, ABCG1, ABHD3, ACACA, ACKR1, ACSL5, ACTC1, ACTN1, ACVR1B, ACVRL1, ADAMTSL4, AFP, AGFG2, AGTRAP, AK4, AKR1B10, AKR1B15, ALPG, ALPI, ALPK3, AMACR, AMHR2, ANKRD18A, ANXA13, ANXA4, ANXA8, APOL1, APOL6, AQP1, AREG, ARFIP2, ARHGEF35, ARRB1, ARSJ, ASB9, ATAD2, ATF3, ATP1B2, AURKB, B3GALT5, BAP1, BBS12, BCL11A, BCL7A, BHLHE41, BIRC6, BLTP2, BMP4, BRINP3, C11orf86, C17orf78, C1orf74, C3orf18, C4orf46, C6, C6orf52, CABCOCO1, CACHD1, CACNA1E, CAPN6, CAPN8, CASP6, CAVIN3, CBX2, CCDC198, CCL19, CCNA2, CCNB1, CCNB1IP1, CCNB2, CCNF, CCR4, CCR7, CD209, CD320, CD37, CD3D, CD3E, CD55, CD74, CD79A, CD96, CDC25A, CDCA2, CDCA5, CDH2, CDH5, CDK20, CDON, CEACAM1, CEACAM5, CEACAM6, CENPN, CENPU, CFAP210, CHCHD6, CHEK1, CKAP4, CKMT1A, CLCA1, CLDN1, CLDN4, CLDN6, CLEC3B, CLIP2, CLMN, CMKLR1, CNP, CNTFR, COL6A5, COMT, CR2, CREB3L3, CTBP2, CTSS, CXCL9, CXXC4, CYP19A1, CYP1A1, CYP1B1, CYSLTR2, DAB2IP, DBN1, DCP1B, DEFA5, DEFA6, DENND2D, DHCR24, DIPK1B, DNAJB9, DNMBP, DNMT1, DNMT3A, DOCK1, DOCK8, DOK5, DRC8, DTL, DTX4, DYRK1B, E2F8, EBF4, EFEMP2, EFTUD2, EHMT2, EIF4E3, ELFN1, EMB, EMILIN1, ENPP3, ENTPD7, EPHB1, ERMAP, ERP27, ERRFI1, ESYT2, EXO1, FAM177B, FAM217B, FAM3C, FBXO25, FCGR2A, FDX2, FGB, FGD1, FHL2, FMN1, FNDC1, FOXA1, FOXF2, FOXK1, FOXM1, FPR3, FREM1, FREM2, FSCN1, FUT6, FYB1, G0S2, GAB3, GALM, GALNT14, GALNT17, GALNT5, GAMT, GAS6, GBP1, GBP3, GBP4, GCNT3, GDF10, GEMIN6, GGT6, GINS1, GINS2, GJA5, GLDC, GNLY, GPC6, GPRC5A, GPRC5B, GRIA4, GSDMB, GSTA2, GZMA, GZMK, H1-1, H2AC25, H2BC3, H3C10, H3C2, H3C7, HABP2, HDHD5, HIC2, HINT1, HKDC1, HLA-DPA1, HLA-DRA, HLA-F, HMGCS2, HOMER1, HOXA3, HOXA5, HOXB7, HPGD, HPSE2, HSP90B1, HSPA1A, HSPA1B, HYOU1, IDO1, IFI27L1, IFIT3, IFNA1, IGF2BP1, IL15RA, IL18, IL32, IL40, IL4R, IL7R, IMPA1, ING2, INPP5D, IPO9, ISG15, ISG20, ITGAX, ITLN1, ITPA, ITSN1, JCHAIN, KAT8, KATNB1, KAZN, KCNAB1, KCNIP1, KCNJ13, KIF12, KIF18A, KIF18B, KIF20A, KIF26B, KL, KRT20, L3MBTL4, LAMA2, LAMC2, LAPTM5, LCN2, LCT, LEF1, LIMCH1, LIMK1, LMNB1, LMO4, LRATD2, LRIG1, LRIG3, LRP2, LTBP1, LTBP4, LYPD6, LYPD8, LYZ, MAB21L2, MAP3K4, MCM2, MCM3, MCM4, MDP1, MEST, MEX3B, MFAP3L, MFAP4, MFSD2A, MICAL2, MINDY1, MKI67, MLPH, MMP1, MN1, MRPS34, MS4A6A, MS4A7, MSI2, MXD1, MYBL2, MYCN, MYL3, MYO1F, MYOM3, NABP1, NAMPT, NAP1L3, NBAS, NCAM1, NCAPD2, NCF1, NDC80, NDFIP2, NDUFAF8, NEFM, NIPSNAP1, NKAIN4, NKX2-2, NOA1, NOP53, NOS1, NPR3, NPRL3, NR4A1, NRG1, NSG1, NT5DC2, NTHL1, NUBP1, NUF2, NUP133, NUP205, NUSAP1, OLFM4, OTC, PABPC1, PAFAH1B3, PAQR7, PARP15, PCLAF, PCSK2, PDE1B, PDE1C, PDE7B, PEBP1, PEX12, PFKFB3, PFKP, PGD, PGRMC1, PHACTR3, PHLDA1, PINLYP, PITPNA, PITX2, PLA2G2A, PLAAT4, PLAG1, PLD4, PLEK2, PLK1, PLK4, PLPPR4, PLS1, PLXNC1, POLA2, POLD1, PPP1R14A, PPP1R3B, PRC1, PRF1, PRKD1, PRSS2, PSMB9, PSME2, PSRC1, PTCH1, PTCH2, PTPRC, PTPRH, PTPRR, PWWP3B, RAB3D, RAD54B, RAI1, RARB, RARRES1, RASSF5, RBM3, RCC1, REG1A, RELB, RFC3, RGS5, RHPN2, RIPK4, ROR2, RPP14, RPS26, RPS6KA1, RRM1, RTKN2, RUVBL1, S100G, S100P, SAMD9L, SCN11A, SCNN1D, SEC16B, SEL1L3, SELENON, SEPHS1, SERPINE2, SF3A3, SFN, SFRP1, SFRP2, SHC2, SHCBP1, SHISA3, SIK1, SKA1, SKIL, SLC27A3, SLC27A6, SLC2A1, SLC2A14, SLC35B1, SLC37A2, SLC38A5, SLC46A3, SLC5A1, SLC6A20, SLC7A10, SLC7A11, SLC7A6, SLITRK1, SLN, SLPI, SMG8, SMO, SMTN, SNCAIP, SORCS1, SP110, SP140, SPINK4, SPON1, SPP1, SPRY3, SPTLC3, SQLE, SREBF2, SRGN, SRPX, SRSF2, ST3GAL4, SUCO, SUPT3H, SUV39H1, SYT1, SYTL2, SYTL4, TACC3, TAGLN3, TAP1, TCF21, TFB1M, TFF1, TFRC, TIMELESS, TIMM10, TIMM13, TINAGL1, TMC5, TMCC3, TMEM130, TMEM181, TMEM207, TMEM254, TMEM42, TMEM69, TMEM86A, TMSB15A, TNFRSF10A, TNFRSF12A, TNFRSF1A, TNFSF10, TOP1, TOP2A, TOP3A, TPX2, TRAF3IP2, TRIB1, TRIB2, TRIP13, TRMT5, TRPM6, TRUB2, TSHZ3, TTC28, TTLL12, TTR, TUBB6, TULP3, TYRO3, UBASH3A, UBE2C, UBE2J2, UBE2T, UGT1A1, UGT2B7, UHRF1, UNC5D, VDR, VSIG2, VWCE, WEE2, WIF1, XAB2, ZC3H6, ZC3HAV1L, ZCCHC4, ZDHHC2, ZKSCAN7, ZNF33B, ZNF385D, ZNF428, ZNF627, ZNF804A

Column: mmc2.xls-list14-Gene_Symbol
Genes (29): ATP13A4, BTG2, CABCOCO1, CCHCR1, CCN1, DCHS2, DEFA5, ERP27, FEN1, FPR3, GADD45B, HLA-B, HLA-DQB1, JUNB, LRRN1, MOGAT3, MRPL23, NELL1, NFRKB, P4HA2, PECR, PI15, ROR2, SCIN, SLC38A6, TCIM, THRAP3, TLL1, TNFSF13B

Column: mmc2.xls-list15-Gene_Symbol
Genes (400): ABCC9, ABCG5, ACAP1, ACE, ACKR1, ACOT2, ACTC1, ACTG2, ACTN1, ADCYAP1R1, ADGRB3, AFP, AKAP12, AKR1B10, ALPI, AMBP, ANKRD50, ANLN, ANOS1, ANTXR2, ANXA8, ANXA8L1, APOBEC3B, APOL1, APOL6, AQP1, ARFGEF3, ARHGAP44, ARHGEF5, ARRDC3, ATP13A4, ATP1A3, ATP1B2, ATRNL1, B3GNT8, BCHE, BHLHE40, BMP4, BTNL3, BTNL8, C17orf78, C1QA, C1QTNF12, C4A, C4B, C6, C7, CABCOCO1, CACNA1E, CACNA2D1, CACNB3, CALD1, CAP2, CAVIN3, CCDC32, CCR7, CD163L1, CD37, CD3D, CD3E, CD53, CD55, CD74, CD82, CD96, CDCP1, CDH13, CDH2, CDH5, CDK14, CDON, CDR2, CENPN, CENPU, CHRNA3, CHST9, CKAP2, CLDN6, CLRN1, CLTB, CNN1, CNTN4, COL4A2, COL6A5, COL9A1, COLEC12, CPVL, CR2, CRABP2, CRISPLD1, CSF2RA, CTSS, CYP19A1, CYP2J2, CYP2W1, CYP3A5, CYP3A7, CYP4F2, DCX, DEFA5, DEFA6, DENND2D, DES, DLG2, DLGAP5, DMPK, DOK2, DPEP1, DSTN, DUSP26, EBF4, ECT2, EDNRA, EFCC1, EFEMP1, EGF, EMB, EMILIN1, ENAH, ENPP3, EPHA2, EPPK1, EPSTI1, ERP27, EXO1, EXOC6B, F13B, FABP6, FADS2, FAM171B, FAP, FAT4, FBN3, FERMT2, FILIP1, FLNA, FLRT2, FMO1, FNDC1, FNDC5, FOXA1, FOXF2, FOXM1, FPR3, FREM2, GALE, GALNT14, GALNT6, GATAD2A, GDF10, GJA5, GJC1, GLA, GLO1, GNG3, GNG4, GNLY, GPRC5A, GREM2, GSDMB, GUCY1A1, GUCY1B1, GZMA, H2BC3, H3C2, H3C7, HAND1, HKDC1, HLA-DMA, HLA-DPA1, HLA-DQA1, HLA-DQA2, HLA-DRA, HLA-F, HOMER1, HSP90B1, HSPA1A, HSPA1B, IDO1, IL10RA, IL16, IL32, IL4R, IL7, IL7R, INPP5F, IQCJ, ISG15, ITGB3BP, KBTBD2, KCNAB1, KCNAB2, KCNJ13, KCNMB1, KCNN3, KIAA0040, KIF15, KIF18A, KIF21A, KIF26B, KRT20, L3MBTL4, LAMA2, LAMC2, LAPTM5, LCT, LDAH, LGALSL, LIMCH1, LIMS2, LRIG1, LRRC17, LSAMP, LTBP1, LY86, LYPD6B, LYPD8, LYZ, MAB21L2, MAP1B, MAP2, MAP4K1, MEIS1, MEIS2, MELTF, MFSD2A, MICALL2, MKI67, MKKS, MOXD1, MPPED2, MS4A7, MSRB3, MVP, MXD1, MYCN, MYH10, MYH11, MYLK, MYO5A, MYOCD, NABP1, NAMPT, NAP1L3, NCAM1, NCAPG, NCF1, NCS1, NEFM, NELL1, NFIA, NGEF, NID2, NIPSNAP2, NLRP6, NOS1, NPR3, NRP2, NRXN1, NRXN3, NTM, NUF2, OGN, OLFM4, OLFML2B, OR2AT4, ORC3, OSR1, P2RX1, PCDH18, PCDHGC3, PDE1B, PDZD2, PEG3, PFKFB3, PHOX2B, PIM2, PLAAT4, PLB1, PLPP4, POGLUT3, POPDC2, PPP1R14D, PPP1R1B, PRC1, PRKAR2B, PRKG1, PRR5L, PRSS2, PSMB9, PSME2, PSRC1, PTGER1, PTPRC, PTPRD, PTPRZ1, RAB27B, RAB29, RAB3IL1, RAP1GAP, RARB, REG1A, RELB, RGS5, RHOF, RHPN2, RNF150, ROR2, RPS6KA1, S100A9, SACK1D, SAMSN1, SBSPON, SCD5, SCN3B, SCNN1D, SCUBE3, SDC1, SEC16B, SEMA3A, SEMA3D, SERPINE2, SFRP1, SFRP2, SGCD, SGK1, SIK1, SKA1, SKA2, SLC12A7, SLC13A1, SLC23A1, SLC2A1, SLC2A12, SLC34A3, SLC46A3, SLC52A3, SLC6A19, SLC6A20, SLC7A10, SLITRK6, SLPI, SMTN, SNAI2, SNCAIP, SOBP, SORCS1, SPDL1, SPINK4, SPP1, SPRY3, SRGN, ST6GAL2, ST8SIA1, STAP2, STXBP6, SULT2A1, SVIL, SYNM, SYNPO2, TACR2, TAGLN3, TAP1, TGM2, TINAG, TMC5, TMEM108, TMEM160, TMEM207, TMIGD1, TMPRSS11D, TMSB15A, TNFRSF12A, TPD52L1, TPM1, TPM2, TPSB2, TPX2, TRIB2, TRPM6, TSPAN32, TUBA4A, TUBB4A, TUBB6, UBE2J2, UPK3A, UPK3B, VDR, WIF1, ZBTB16, ZBTB26, ZC3H6, ZCCHC24, ZCCHC7, ZEB1, ZFP36, ZNF385D, ZNF804A, ZNF85, ZNF850

Column: mmc2.xls-list16-Gene_Symbol
Genes (175): ABAT, ACE, ACTC1, AFP, AKR1B10, ALPI, ANKRD50, ANTXR2, ANXA8, APOL1, ARHGAP11B, ARK2N, ATAD2, ATF3, BCHE, BHLHE40, BMP3, BTG2, C1QTNF12, C6, CCNB1, CCR7, CD3D, CD3E, CD82, CDCA5, CDH2, CDK14, CDK2AP2, CDKN1A, CDON, CENPF, CENPL, CENPU, CHEK1, CKAP2, CLDN4, CLDN6, CLRN1, COL17A1, COQ2, CRABP2, CSF2RA, CTSS, CXorf58, CYP4F12, DEFA5, DLG2, DUSP5, ECT2, EDNRA, EMB, EMILIN1, EPHA2, EZH2, FABP6, FADS2, FAM13B, FANCD2, FEN1, FGF9, FGGY, FNDC1, FOSB, FOXF2, FOXM1, FREM2, GADD45B, GALNT14, GDF10, GPRC5A, GRIA4, GZMK, HBEGF, HJURP, HLA-DMA, HLA-DQA1, HLA-DQB1, HSPA1A, HSPA1B, ID1, IER2, IL32, INPP5F, IRF1, ISL1, ITPRID2, JUNB, KCNAB1, KCND2, KCNIP1, KIF18A, KIF20A, L3MBTL4, LAMA2, LCN10, LCT, LGMN, LIMS2, LRIG1, LTBP1, MAB21L2, MMEL1, MMP19, MPPED2, MXD1, MYH10, NAV2, NCAM1, NCAPG, NCAPH, NDUFAF5, NDUFAF8, NKD1, NOS1, NPR3, NR4A1, NUF2, OLFM4, PCLAF, PHLDA1, PLK4, POGLUT2, PPP1R15A, PRKG1, PRSS2, PSMB9, PTPRC, PTPRS, PYGL, RAD51AP2, RASSF5, RELB, RGS16, RGS5, RND1, RNF157, ROR2, RSPO3, SBSPON, SCD5, SEC16B, SFRP1, SIK1, SKA2, SKA3, SLC16A13, SLC23A1, SLC2A1, SLC2A3, SLC37A2, SLC6A20, SLITRK6, SMTN, SNCAIP, SORCS1, SRGN, SST, TACR2, TAP1, TGM2, TMC5, TMEM207, TMEM86B, TOP2A, UGT2B7, UPK3A, VDR, VWC2, ZC3H6, ZFP30, ZFP36, ZNF107, ZNF385D, ZNF85
